Source: Rummagene, which extracts columns of genes from supplementary tables. Genes are given as human symbols even where the study used another organism, and not in the table's order.

Genes (15): IDH1, CBL, U2AF1, ASXL1, SF3B1, JAK2, SRSF2, TET2, DNMT3A, IDH2, TP53, EZH2, RUNX1, NRAS, ETV6
Column: CAS-111-580-s006.docx-0-Mutational_variables; CAS-111-580-s005.docx-0-Gene
Caption: IDH2 was associated with conversion to sAML (P = .045 after Bonferroni correction; Table **S3**)  Click here for additional data file

Paper: PMC7004535
